Gene lists read by software from the paper's tables and supplementary files (Rummagene). Names were converted to human gene symbols, whatever the organism studied; row order is not kept.

Genes (12): FAU, HTR1E, RPS19, RPS20, RPS21, RPS23, RPS24, RPS25, RPS26, RPS27, RPS28, RPS29
Column: 41467_2024_53099_MOESM1_ESM.pdf-1-S18

Paper: PMC11458597
